Source: Rummagene, which extracts columns of genes from supplementary tables. Genes are given as human symbols even where the study used another organism, and not in the table's order.

Genes (344): ACKR1, ACP5, ADA, ADAM12, ADAMDEC1, ADGRF1, ADIPOQ, ADORA2B, AEBP1, AIM2, ALDH1A1, ALOX12, ANG, ANGPT2, ANO1, APOBEC3A, APOBEC3B, APOD, APOE, AQP5, AZGP1, BATF2, BAX, BCAT1, BCL2A1, BGN, BIRC5, BMP2, BPIFA1, BPIFB1, BPIFB2, BST2, BTC, C1QB, C1QC, C3AR1, C5AR1, CA2, CALB2, CAV1, CCL11, CCL18, CCL20, CCL3, CCL5, CCL8, CCN1, CCR1, CD1C, CD207, CD274, CD276, CD38, CDKN2A, CEACAM1, CEACAM5, CEACAM6, CEACAM7, CEBPB, CEL, CES1, CFD, CFH, CHI3L1, CHST11, CLDN7, CLU, CMPK2, COL17A1, COL1A1, COL3A1, COL4A1, CP, CRISP3, CRTAC1, CSPG4, CTSC, CTSL, CXCL1, CXCL10, CXCL11, CXCL13, CXCL3, CXCL5, CXCL6, CXCL8, CXCL9, CXCR2, CXCR4, CYP24A1, CYP27B1, CYP2C9, CYP2E1, CYP2J2, CYSLTR1, DDAH2, DDIT4, DEFB4A, DEPTOR, DHRS9, DIO2, DKK1, DLK1, DMBT1, DRAM1, DUOX2, DUSP5, DUSP6, ECM1, ECRG4, EDAR, EHF, ELF3, EPHX2, EPSTI1, ESM1, F10, F2RL1, FADD, FADS1, FCER1G, FCGR1A, FCGR3A, FLG, FLNA, FN1, FNDC5, FOSL1, FOXA1, FOXM1, FPR3, FSCN1, FST, GBP1, GBP5, GCHFR, GEM, GJA1, GPAT3, GPR68, GSDME, GSTA1, GZMB, HAS2, HBB, HERC5, HJV, HLA-C, HLA-F, HLF, HMGCS2, HOXB7, HOXC4, HPGD, HSPB2, HSPB6, HTRA1, ICAM1, IDO1, IFI35, IFIT1, IFIT2, IFIT3, IFITM1, IFITM3, IKBIP, IL12RB2, IL15RA, IL17D, IL18, IL1B, IL1RN, IL24, IL2RB, IL32, IL33, IL36A, IL36G, IL6, IL7R, INHBA, IRF7, IRS1, ISG15, ITGA3, ITGA5, ITGA6, ITGB4, ITGB6, ITLN1, ITM2A, KAT2B, KRT23, KRT4, LAMC2, LAMP3, LCN2, LDOC1, LEPR, LGALS1, LIFR, LIPG, LMO7, LOX, LPAR3, LPCAT1, LPIN1, LRRK2, LTF, LUM, LY6E, MAGEA3, MAL, MAOB, MARCKSL1, MB, MCM2, MFAP2, MFHAS1, MGST1, MICB, MMP1, MMP10, MMP11, MMP12, MMP13, MMP3, MMP7, MMP9, MUC1, MUC20, MUC7, MYBPC1, MYO1B, MZB1, NCF2, NDRG2, NID1, NLRC5, NLRP7, NOX4, NR3C2, NRG1, NUCB2, OAS2, OAS3, OCLN, ODC1, OGN, OSMR, P2RY14, PANX1, PARP9, PDGFRB, PI3, PIGR, PIP, PKIA, PLA2G2A, PLA2G7, PLAC8, PLAT, PLAU, PLAUR, PLK1, PLOD2, PLP1, PMP2, POU2AF1, PPARG, PPARGC1A, PRKAA2, PROCR, PROM1, PRSS3, PSMB9, PTGDS, PTGIS, PTGR1, PTGS2, PTHLH, PXDN, RAC2, RELB, RGS1, RGS4, RSAD2, S100A14, S100A7, SAMSN1, SASH1, SCG5, SCGB1A1, SEMA3G, SERPINA3, SERPINB2, SERPINE1, SFTA2, SHC1, SIRPA, SLC16A1, SLC2A1, SLC2A3, SLC35C1, SLC6A4, SLC7A11, SLC7A7, SLURP1, SMYD1, SNAI2, SNX10, SOCS1, SOD2, SORBS2, SPARC, SPHK1, SPINK5, SPP1, SRGN, STAT1, STC1, TAP1, TDO2, TF, TFF1, TFF3, TGFBI, THBS1, THY1, TLR2, TNC, TNFAIP3, TNFAIP6, TNFRSF12A, TNFRSF18, TRAM2, TREM1, TREM2, TYROBP, UBD, UBE2L6, VCAN, VEGFC, ZC3H12A
Column: pone.0329231.s003.xlsx-Sheet1-Unnamed_1

Paper: PMC12370139
